Paper: PMC11406626
Source: Rummagene, which extracts columns of genes from supplementary tables. Genes are given as human symbols even where the study used another organism, and not in the table's order.

Column: ol-28-05-14669.nxml-Table_I-Factor
Genes (6): CD44 ANPEP PROM1 THY1 NCAM1 KRT19

Column: ol-28-05-14669.nxml-Table_II-Factor
Genes (7): PVR ANPEP CD4 KRT19 PROM1 KIT NCAM1

Column: ol-28-05-14669.nxml-Table_III-Factor
Genes (4): KIT ANPEP KRT19 PROM1
